Paper: PMC7176739 (part 6 of 8)
Source: Rummagene, which extracts columns of genes from supplementary tables. Genes are given as human symbols even where the study used another organism, and not in the table's order.

Column: 41467_2020_15521_MOESM4_ESM.xlsx-1_17_MM1S_10uM_melph_global-Gene
Caption: phosphorylation and the IR signature are causally linked. To investigate this question, we considered SRSF**1**  Supplementary Data 1
Genes (1458): PPA1, LCP1, SAP18, MRPL9, ALDH5A1, NASP, GGCT, PSMD11, NDUFS2, HEXA, PRPF6, RBM14, MCM4, RPS15, DDX24, MRPS7, SAFB, RAB10, NFS1, GLS, HNRNPR, ATOX1, SH3GLB2, TBL2, SKIC3, PLEC, MT-CO2, GRB2, MAGOHB, MRPL14, ICAM3, NAA10, LIG3, COMT, LSM4, HADHA, PSMD6, HNRNPH1, TIMM13, TOR1AIP1, DCTN2, STOML2, FKBP5, HLA-DRB1, SF3A2, DNPH1, DCTPP1, CAST, ATIC, RPL30, SNRPD3, DDX56, PPP2R2A, TPP1, PPP1R12A, SNX5, SEPTIN6, NUCLEOLIN, UBE2V2, RPL3, RPLP2, CFL1, EIF2B2, SUN2, STT3B, HNRNPAB, SRP9, FAM3C, MATR3, PKM, GYS1, SCD5, TALDO1, METAP1, ACTN4, DDX19A, SNRPD2, TMSB10, PDS5B, ANXA6, GATD3, RBBP7, RPL23, ABCE1, CAD, ATP5ME, RFC4, RPL7, DNAJB11, RDH13, FDPS, PRPS1, EIF4A3, LSM8, EIF3D, ARCN1, H2AX, MAGT1, TUFM, CEBPZ, MRPS16, GORASP2, MRPL46, GLRX5, RPL22, G3BP1, HDGF, RNASEH2B, DDX1, BAX, EBNA1BP2, CLIC1, PSME3, ERH, CD74, RAB5C, ACADVL, B2M, HSPA5, SLIRP, DNMT1, DYNC1H1, COX6C, TIMM9, ACAT1, SNRPB2, ITPA, MAK16, RPS2, SF3A3, SEL1L, LRPPRC, RIOX2, IRAG2, KHSRP, BCKDHA, SMC3, CAPNS1, PABPC1, PRPF4, EIF3J, WDR12, RPL19, RAE1, POR, PPP2R1A, PPIH, PAK2, ARPC1B, UQCRB, ZC3H15, SEC23B, CCT5, NDUFA5, SET, CACYBP, SLC25A6, ACAP1, ATP1A1, RPL14, RPS8, IMPDH2, PMPCB, ACO1, DNAJC11, RAD50, TCOF1, IQGAP1, SQOR, EIF3B, RRP12, MTDH, LPXN, EIF4H, MAP2K2, EIF4A2, UPF1, EEF1D, DAZAP1, PPP1CB, ACAD9, H1-2, UBA1, MT-ATP6, CUL1, SCP2, RBM8A, BZW1, ARPC2, RPS7, CASP3, UFL1, TIA1, BCLAF1, BTF3, STT3A, RPS13, GCDH, DDX23, RBM3, OTUB1, PDCD6, STK24, IDH3A, MRPL37, COX6B1, EEF2, EIF4E2, EPRS1, IGF2R, SDHB, NDUFB9, TOMM22, U2AF2, PPAT, MKI67, NOP58, PYGB, PRDX1, EIF3A, PYCR1, KPNB1, VAV1, YWHAG, TPP2, PMVK, IL16, EEF1G, CHD4, PPIF, IDH2, ACTR2, DPP3, ARF5, ATP5F1A, XPO1, PUF60, MCM6, PRPF31, NDUFS1, SRSF9, WDR82, DDX42, ATP5F1D, CPSF3, SRP68, NUP50, HSPA4, VDAC3, DPYSL2, CLPP, PSMD14, CLTA, COPS5, HM13, SDF4, RPL37A, MSH6, SDHA, COPS7B, DECR1, LRRC47, CSK, NUDT21, PPM1G, SMC4, RPSA, MAPRE1, ETFB, ETFA, ACTG1, PSMD1, G6PD, RRBP1, NOP56, DIS3, VIM, SRSF3, SFN, SCAMP3, SNRNP200, PARP1, PHPT1, UFC1, GTF2I, DNAJA1, TES, SRSF11, HSPA6, ACSL4, ARPC3, ACTR3, DTYMK, PFKM, PSMA4, HLA-C, TSLIG3B, NANS, COPS2, CBX5, RPL9, ATP5MG, COX5B, LDHA, BUD31, CNN2, PHB2, AKAP8, RPS28, SARNP, ATP1B3, ALDH1L2, ADSL, MRPL38, SF3B5, PHF6, PPP1CA, GRHPR, TTLL12, DCAF8, TMEM209, S100A4, LSM2, COPA, YWHAH, ACAA2, SRP14, PDK1, AHNAK, MRPL13, SEPTIN9, DCPS, SUCLG1, NOC2L, PRKCSH, FLNA, DIAPH1, RAB2A, CDKN2AIP, EIF3G, ACP1, BCAP31, ATP5MK, PRPF8, PFDN5, SNW1, RPS17, HP1BP3, PUS1, CMPK1, EIF2S2, TOP1, TRMT10C, SLC39A7, ARPC5, EFTUD2, APOO, ANP32B, CYB5R3, AP3B1, ATP5PB, CCT2, STIP1, MAP2K1, CBR1, AARS1, CNOT1, COX5A, UBA2, GCN1, EIF3F, MTA2, RFC3, NSDHL, COA3, RAN, PTK2B, IRF4, FLOT1, RPS4X, OCIAD2, PABPN1, RPS19, WDR1, EBP, LAMTOR1, BOP1, ATP5F1C, CHMP2A, SUGT1, RPL27A, HDAC2, PCYT1A, ALYREF, CCT8, TIPRL, PDIA5, RPL10A, H2BC15, CDC42, RPS21, POLR2E, RPL13, PCBP1, HADH, PSMD10, NAMPT, EIF4B, RPL6, RPL7A, XPOT, ILF3, HIBCH, GEMIN5, APIP, UBE2K, ELAC2, DNAJC7, NARS1, FLII, RDX, GNB2, TUBA4A, TBCB, RPS20, PTMA, FHL1, NSF, POLDIP2, PDCD11, CTR9, UAP1, SUB1, CPOX, NUCB1, ELOC, HNRNPD, LSM6, TRA2A, MVP, CYRIB, REEP5, AHCY, RAP1B, GNAI3, HSD17B12, FH, ASNS, AHSA1, ALDOC, DNAJC3, NDUFAF4, NDUFAF3, GNB1, FKBP1A, ATXN10, TAF15, PQBP1, GNS, RUVBL1, TXNL1, DHX30, TPT1, UNC45A, LYPLA1, DBNL, PSMA3, SLC1A5, HSPE1, PTBP1, PRPS2, TUBB8, UMPS, TPR, UBTF, BOLA2, DSTN, TPM4, AP2M1, HNRNPF, UBE2I, PEA15, ANXA5, SYNCRIP, UBQLN1, GOT2, HOMER3, NACA, RANBP2, SRRM2, EIF2S1, CTPS1, MT-CO3, MRE11, ERO1A, GSR, UGGT1, RPL21, TFAM, SF3B6, RBM17, ACADM, RPS5, CAPZA2, CLPTM1L, TMED9, TWF2, DHX15, CISD2, UQCR10, SMARCA5, EIF3K, SHMT2, TUBB, NDUFS3, MSN, TRA2B, RPS3, MRPL47, SSRP1, PSMC1, CSDE1, CD70, RPL5, ATP5F1B, PDCD6IP, NDUFV1, COX17, YY1, CD59, MCM3, DNM2, S100A11, VARS1, NAPA, DCXR, WDFY1, ME2, AIMP2, WDR18, SF1, RPS9, PFDN6, ERGIC3, PCK2, LAP3, LUC7L2, EDF1, REXO2, RPL35A, EIF2B4, EXOSC10, RPL32, API5, RPL26, SNRPC, SHMT1, RPS14, MRPL3, POLR2B, PSMB7, CAT, PSMD8, CLTB, NDUFB5, CAPZB, SRSF2, UBE2J1, MRPL43, CASP8, PRDX5, PRDX4, RAB21, ACLY, RRP15, PFKL, DUT, PSPC1, FASN, TYMS, ARL1, OXCT1, AFG3L2, LARP1, SARS2, SRRM1, RANBP1, FKBP11, PM20D2, FKBP3, WBP11, POU2AF1, CKAP4, LONP1, PCMT1, NIFK, MAPK1, PSMD4, MEMO1, AP3M1, RAD23B, SART1, FBL, ANP32E, SSB, SAMHD1, PKP2, SCARB2, TIMM8B, MRPS34, RRP9, PSMC3, CAPRIN1, CTSC, SNX2, PSPH, PDHA1, HMGB2, PSMA2, CIAPIN1, VPS28, HLA-B, GTPBP4, DDX47, YTHDF2, TXNDC5, UBE2N, AK3, SUMF2, CANX, GBE1, PSMB6, RPL28, MLEC, GART, TOMM40, AKR1A1, COPE, THRAP3, TAGLN2, SRRT, CYC1, MRPS18B, OGDH, BANF1, GGH, COPS3, SNRPA1, RAVER1, NAXE, CPT2, SEC16A, SF3A1, THUMPD1, ITGB7, IMP4, YWHAZ, ACOT7, PA2G4, PDIA4, YARS1, POLR1A, HBS1L, NSFL1C, NIP7, OGT, ATP5PO, SACM1L, MRPL15, CHMP4B, YWHAB, PSMB3, ELMO1, METAP2, AKR1B1, UBE2L3, NUP93, HMGN2, PHF5A, GYG1, FKBP4, SF3B2, EIF3C, XRCC5, MAT2B, SRSF6, RPN2, PSMA1, DDOST, NAP1L1, CERS2, RPL34, DRG1, ECHS1, HNRNPDL, H1-10, P4HB, ERLIN2, GLRX, PDIA6, TXNDC17, HNRNPC, RBMX, ATP5PD, CKAP5, LGMN, CHERP, REPIN1, ETF1, CLIC4, MTX2, CHAMP1, CAND1, SF3B1, MYO6, PDXK, RACK1, CPT1A, PSMD12, EIF1AX, TMPO, PITPNB, M6PR, NONO, FAH, ADK, RBM15, PSMB2, SPCS1, ABCF2, ESYT1, PAPSS1, XPO7, EIF3H, FAM50A, STK4, CDC5L, SMC2, GATAD2B, PBRM1, LMAN2, DKC1, SUCLG2, PPP1R7, BYSL, GAPDH, OAT, GRK6, EIF3I, DNASE2, APEX1, HNRNPH3, RBM4, C1QBP, BCAT2, LMAN1, MCM2, UTP18, SOD1, PRKD3, DNAJB1, GFM2, TCP1, PDCD5, PGAM1, SEC62, HSPH1, AIMP1, PAFAH1B1, ADA, IDH1, VPS35, SQSTM1, PNPT1, VDAC1, GNAS, SRSF1, TXNRD1, CALU, RPL18, IPO4, PES1, GSTK1, SF3B3, ACTB, STRBP, DLD, SART3, SMU1, RRP1B, CS, ARHGDIB, OLA1, RCN1, FXR1, SUPT5H, IDI1, ACSF3, PPIB, SPTBN1, PCBP2, ALDH9A1, ELAVL1, AASDHPPT, SPCS2, EIF4E, OPA1, SMARCA4, TM9SF3, MRPS22, RTCB, SH3BGRL3, MRPL16, UQCRQ, PRMT1, PRDX6, ECH1, GFM1, LAMP1, APMAP, CCAR2, PITRM1, GLO1, AIFM1, CCT7, CCT6A, RPS16, PDCD4, MCM7, CHID1, MRPL11, ERP44, PDE12, TAPBP, USP7, HNRNPA1, RPL35, RALY, ACSS1, CLTC, AKR7A2, GALK1, GPI, RPS18, ATP5PF, PSME2, TRIP13, FLNB, MRPL39, NAE1, ENO2, HMGB1, PAICS, LTA4H, SAR1A, RPS24, GFPT1, RECQL, CCDC47, PFN1, SLC25A11, SEC31A, MRTO4, RAB14, HNRNPL, PCLAF, SF3B4, GSTP1, PDIA3, DYNC1I2, PCNP, LARS1, PHGDH, NME1, GAR1, MRPS5, AGK, HADHB, ESD, TRIM25, HSD17B10, ACIN1, FMNL1, IVD, SUMO2, HLA-A, HDLBP, NDUFA13, CCT3, RAB8A, TMSB4X, DNAJA3, CD44, PSAP, XRCC1, FEN1, RPL37, CDC37, HNRNPK, PGD, RAC2, PDAP1, TIMM44, ZRANB2, CNBP, VAPA, DDX6, BLVRA, PAFAH1B3, ALDH18A1, PPP5C, TIMCC, RPS6, SERBP1, PTPN6, RCC1, PRRC2C, GPS1, RAB7A, LETM1, UGP2, MRPL44, DEK, SRPRA, UGDH, RPS27L, PCNA, ADISSP, COXFA4, NNT, DDX17, GSTO1, SGTA, IPO7, HNRNPA2B1, IDH3B, AP2A1, RAB27A, PGRMC2, DARS1, RPL12, VPS29, RBM39, NSUN2, EIF3E, RASAL3, IMPDH1, PGLS, CYB5R1, SEPTIN11, NCLN, U2AF1, CSRP1, LDHB, HARS1, NUP210, TECR, RPL11, TCERG1, XRCC6, H4C1, HDGFL2, TXN2, RNH1, ANXA11, IDE, TPD52, HAGH, PNN, GUK1, HEXB, AK2, UCHL1, RCC2, TPI1, ERP29, MTPN, ATP5IF1, TK1, CELF2, TNPO1, FUBP1, DDX18, TCEA1, RNPEP, COX6A1, RBBP4, PSMA5, SORD, HCLS1, PMM2, NPM1, MYO18A, MCTS1, PRKAR1A, RPN1, DCTN1, COPB1, KIF5B, CUL3, PSMC6, CDK9, YWHAE, GMPS, PFKP, RPS11, PSMB1, YTHDC1, HSPD1, ESYT2, CSE1L, MRPL48, RPA2, RPL10, TARDBP, GNAI2, GMFG, ARHGAP45, DHX36, CARS1, DLST, HLA-DRA, NDUFA6, MACROH2A1, ALDOA, NMT1, HNRNPA3, SMC1A, MANF, CTNNBL1, PRDX3, FKBP2, BRIX1, SNRNP70, BLMH, ACTL6A, PSMC2, TUBA1B, MAP4, RO60, TRMT1, SRPRB, ANXA4, WDR43, STMN1, CCT4, ACBD3, ARHGEF2, GNL3, SEC13, DNAJC8, HSP90AB1, GLDC, LSP1, SRM, MIX23, ERAP1, ABHD14B, COA6, GLOD4, VDAC2, PSMB4, RPS29, CDV3, PSMA6, EEF1B2, HDHD5, PRPSAP2, RPF2, PYCR2, PNP, GRPEL1, SMARCC2, SRP72, CPSF6, MRPS9, SNRPD1, SRI, UBE2M, STRAP, MESD, HYOU1, CAPN1, ADI1, DHCR7, PFAS, GRWD1, GANAB, EZR, LUC7L3, MYG1, GFUS, RNPS1, ATP6V1G1, ZMPSTE24, DYNLL1, PPP2R1B, ERGIC1, EIF4A1, ATXN2L, POLR2A, GMPPB, RPL4, SLC25A22, GABARAP, NCBP1, MIF, ATP2A2, SEC63, ZC3H11A, HCFC1, MCEE, ATL3, THOP1, HSD17B4, HNRNPUL1, DDX39A, PRKDC, TLN1, CCDC86, ECI2, HNRNPM, CD48, YBX1, CNDP2, KARS1, SEC22B, RPS15A, PSIP1, HINT1, SNX12, CNPY2, TBCA, MZB1, RPA1, LMNB1, SDF2L1, UBL5, ATP6V1A, MYL6, PBXIP1, TTC1, AIP, H3C15, DDX39B, TRAP1, PTCD3, BPNT1, RSL1D1, CUL4B, EIF6, ABCF1, BKGD, CDK5RAP3, SUCLA2, HSPA9, HSPB1, UQCRH, ATP13A1, EIF5B, PRPF19, TOP2B, SLC3A2, DDX46, MYDGF, PGAM5, PSAT1, TSTD1, CHMP4A, MRPL28, FAM162A, MTCH2, DDX5, FARSA, RRM2, NUMA1, IFI16, HNRNPU, ACAT2, LYAR, FDXR, EIF4G1, APOL2, NAT10, NIPSNAP1, CISD1, PPP3CA, SNRPF, CORO1C, SUPT16H, PSMC5, BUB3, BID, PSMA7, DDX21, RTRAF, COPB2, UBR4, PRKAR2A, MT-ATP8, NOP10, FUS, POLD1, UBAP2L, MDH2, WARS1, PDHB, DNAJA2, FUBP3, GDI2, PSMD3, LASP1, TSFM, NUTF2, MOGS, TFRC, GOT1, CAPZA1, DNAJC9, TRIM28, SLC7A5, TOP2A, CHTOP, SNX3, PPA2, RPS3A, PEBP1, WAS, PCP4, DPM3, TPD52L2, G3BP2, RPL38, U2SURP, PIN4, DNPEP, IDH3G, PSMC4, RARS1, COPG1, DEF6, USP14, FAU, VCP, MYBBP1A, LMNB2, TMT1A, MSH2, RPL36AL, WDR36, IARS2, RPS25, IPO5, RANBP3, SSR1, USO1, RTN4, PIN1, TRMT112, NAA15, CTBP1, TARS1, RPL8, LRRFIP1, VPS26A, NOLC1, THYN1, RPL24, RPL31, SSR4, OSBP, LGALS1, PSMD2, MTHFD2, HSPA8, TKT, SLC25A3, RPL15, MDH1, POLR2H, TMED10, NUDT5, RPLP0, MCM5, TAP2, TMA7, RPLP1, RFC2, PSMB5, RPL27, PRPF40A, RAB1A, DLAT, EWSR1, ALDH6A1, USP5, SCPEP1, PPIA, PHB1, COX4I1, KHDRBS1, VPS4B, ACO2, NHP2, PARK7, HSP90AA1, CCAR1, ATP6V1B2, NHERF1, MCCC2, PPP6C, GET3, DHX9, FTSJ3, SSBP1, SKP1, MRPS27, TXN, MYH9, MAT2A, ARHGDIA, STAT1, H1-5, BST2, HSPA4L, VBP1, SEPTIN7, EML4, LSS, MRPS30, H2AC6, ACOT13, PELO, SNU13, ENO1, YWHAQ, KIF2A, TXNDC12, TIMM10, RPS12, CALR, PDLIM1, HMGB3, HPRT1, FAM120A, PABPC4, CYB5B, HSD17B8, BSG, SON, LBR, ILF2, SNRNP40, H3-7, SLC25A4, AP3S1, BASP1, IMMT, TOMM70, RPL18A, AP2B1, UBA5, CYFIP2, TMED2, MRPL1, NUDC, PRDX2, SEC24C, GSPT1, ATP2A3, HTATSF1, NDUFA8, EIF2A, PTRH2, PSMD13, MTREX, S100A10, HSP90B1, PFDN2, ABHD10, SRSF7, DPP7, APRT, PMPCA, DNM1L, HEATR1, SFXN1, CBX3, NUP88, PTGES3, HNRNPH2, COPS4, ELOB, PGK1, ZNF622, HDAC1, NAP1L4, PSME1, MRPL49, ADSS2, NDUFA9, UQCRC1, CLPB, ZNF207, TBL1XR1, SMARCE1, RPS23, SFPQ, RPS10, SAE1, MFAP1, DDB1, GNG5, UCHL3, SPTAN1, ANP32A, FABP5, CPNE3, ARL6IP5, RRP1, ADAR, ANXA7, IARS1, DNAJC10, TRIR, RAC1, CHCHD3, LMNA, RPL23A, PGM1, EHD1, CTSD, CHORDC1, MTHFD1, SPCS3, SLC25A5, PSMD7, RANGAP1, COASY, AP1G1, UROD, HNRNPA0, RPL36, SND1, FARSB, RNASEH2C, MRPL22, NOP2, MRPS15, CORO1A, KPNA2, CAP1, EIF3L, LRRC59, HAT1, MYO1G, TUBB4B, RUVBL2

Column: 41467_2020_15521_MOESM4_ESM.xlsx-1_18_AMO1_15nM_Cfz_global-Gene
Caption: phosphorylation and the IR signature are causally linked. To investigate this question, we considered SRSF**1**  Supplementary Data 1
Genes (1517): U2SURP, ATP5F1D, TAP2, MTREX, ACAT1, GMFG, SHMT2, RDX, ATP5MF, PRDX3, PRDX6, RPL21, MAP2K1, ACSF3, GPKOW, ATP1A1, MAPK1, HLA-DRB1, RCC1, COX5B, ILF3, EXOSC1, IRAG2, DIS3, POLD1, GLRX5, ZC3H14, RPS15, AIMP1, RAVER1, RBMX, NDUFB10, DDX19A, RPS4X, RPL13, WDFY1, INPP5D, RPL15, METAP2, KTN1, SNW1, CLIC2, H2AX, HLA-C, PFKP, PPIB, FAU, BYSL, EHD1, TMPO, MRPL13, ENSA, OCIAD2, NEK7, HMGB3, MSH2, PSMB6, PRRC2C, ESD, RANBP1, PLIN3, NASP, NOP56, SFN, PCBP1, STAT1, SLC7A5, PSMD8, RPS16, TMEM214, COPS2, UQCRC1, COPB1, IPO4, NME1, COPS3, MTA2, RPS28, PELO, NDUFAF2, KHSRP, TAP1, ACAT2, NAT10, TIMM8B, RTRAF, RAB14, SF3B6, CSE1L, SLC25A11, ATIC, FH, VPS29, KARS1, PPAT, RBBP7, PDLIM1, TOP2A, RPL18A, IARS1, CUL3, GNL3, TRA2A, UMPS, ADISSP, EIF4EBP1, RPL11, ME2, POLR1A, CFL1, TAF15, ARHGEF2, CAT, NHP2, NIF3L1, HDGF, CDC42, NUDC, RPL4, RPL5, RPLP0, DCAF8, COPG1, HSD17B10, OAT, CTSD, FKBP1A, U2AF1, RPS17, HLA-A, AIMP2, ADI1, PSIP1, LARP7, SLC35F6, TBL2, NOB1, PPP1CB, HSD17B8, TKT, MTCH2, RAC1, UBE2N, TRMT10C, RPS5, TXNL1, CHD4, PSMD7, SART1, SLC3A2, RPS25, RPA1, NANS, SMU1, RPL23, SF3B3, CPOX, EIF4G1, OS9, G3BP2, MRPS27, CCT6A, MAP2K2, CD74, RPSA, ALDOC, STIP1, PPP5C, DNAJC3, NPM1, SPCS1, CAPZB, CCT5, PYCR2, RAE1, ZC3H11A, GLG1, PPA2, GFPT1, CTNNBL1, RPS3, ZC3H15, CAPG, WDR5, WDR12, PPP2R1A, SDHB, GLOD4, PMVK, PDCD6, PCCB, ACP1, EIF3L, TPR, HNRNPA1, HNRNPH1, USP9X, ARPC5L, VTA1, SNX2, SEC63, GNB2, GRB2, PRPSAP2, CHMP4B, LONP1, PCCA, GAPDH, HNRNPA0, TMX3, EIF3E, PARK7, NAMPT, CAD, PYGB, CCNT1, PGLS, HSPB1, UCHL5, CCT7, DDX56, TARS2, NKRF, RPF2, RPL27, H1-2, UBAP2L, TPD52L2, RCC2, TMX1, CTPS1, ECH1, MRTO4, ARHGAP30, RNASEH2B, RPL32, IPO7, LDHA, MRPS5, LARS1, BCLAF1, ISOC2, APMAP, NAPA, SCPEP1, ATP5F1C, GRPEL1, SCAMP3, PPP1R7, PBXIP1, FAS, PSMD2, HMGB2, NUP93, STOML2, XPOT, EEF1D, MPHOSPH10, TMED9, SNX3, EIF5, UGDH, RBM8A, RPS19, FABP5, RIOX2, RPS27L, RALY, PSME1, SSR1, DHX15, ACTB, PDAP1, H4C1, PSMD10, ARHGDIA, MSH6, GSTP1, EIF6, CELF2, ACSS1, SRRM2, DNAJC7, FDPS, PSMC2, GSTM2, COASY, HSPA5, RSL1D1, COPE, AKR7A2, ARPC5, CARM1, PIN4, PMPCB, GGCT, SEPTIN11, SAMHD1, OPA1, ERH, RAB10, EIF2B4, DNAJC1, TTLL12, ARMCX3, ACSL3, FKBP4, CYRIB, SDF4, LYPLA1, IRF4, SARS2, ACSL4, AHCY, RPS24, MOGS, RRP1B, UBA5, HADH, H1-5, PLAA, DDX42, XPO1, GGH, NDUFA7, MAP4, TARS1, TBCB, DHRS2, CDV3, HSPE1, IGF2R, CLPX, LMNA, HNRNPK, DDX47, PREB, HIBCH, PNPT1, ATP5PO, SLC25A6, SDF2L1, MDH1, CNPY3, ALDH18A1, SUCLA2, LMAN1, HDHD5, UBTF, NMT1, SF3B4, EBNA1BP2, PDCD5, ATXN10, OSBP, MRPS16, GRHPR, RPS8, SNRPD1, TIMM44, PSME3, RBM4, AKR1B1, MYG1, BUD31, MSN, DLD, PSMC5, PRDX4, LRPPRC, DDX1, RFX5, B2M, SSR4, MCM3, NQO1, DNAJC11, PM20D2, SGTA, ARF6, CUL1, TM9SF3, TCOF1, ABCF2, NCLN, MAGOHB, GLDC, PPIA, CPT1A, PSMD1, YTHDF2, FLNA, PFDN2, SMARCA5, CYB5B, M6PR, NACC1, FXR2, CLIC1, YWHAZ, SUPT6H, SOD1, ERO1A, WDR18, NOL6, ANP32A, CNBP, NONO, COPS4, HCFC1, NSUN2, CCAR1, HNRNPA2B1, TPM4, YWHAH, PPP3CA, BAZ1B, SNRPC, ATP5F1E, ARF5, CTBP1, PHB2, TMA7, GNS, FAH, SRSF7, FUBP1, HNRNPU, PTPN6, COPS7B, EIF3C, RAD50, SEL1L, MTX2, PKP2, DHX9, RPS21, PPOX, CLUH, MCM2, POLR2H, BDH1, GORASP2, EIF3K, ARL1, SF3A3, ACADM, HM13, AASDHPPT, PCMT1, PDIA3, UBE2L3, COX5A, NDUFS3, EPRS1, IDH1, NUDT19, WDR82, RAB21, CAPZA2, MYL6, CPNE1, MAT2A, TTC1, PSME2, TOMM40, SMC1A, RDH13, CCT8, DNAJA1, CANX, RPS15A, HARS1, FKBP3, SOD2, TPT1, LIG3, QDPR, APRT, PRDX5, SUPT16H, SMC3, GOT2, DCTN2, DYNLL1, PAPSS1, TUBB8, PABPN1, MIX23, CKAP5, SARNP, DAZAP1, RPL7, XRN2, NDUFB9, CBX3, RPL28, RPL27A, NOP10, HMGB1, HNRNPH3, ABRACL, ACADVL, PSMC6, TES, RPS6, TXN, RPL22, TOP2B, YKT6, TUFM, TMT1A, ALDH6A1, APOBEC3C, THOP1, TALDO1, CHORDC1, LSM14A, GEMIN5, SFPQ, ABHD14B, PMM2, FASN, P4HB, MATR3, AK2, DDX21, ESYT1, EIF3G, NAA15, SAFB, LUC7L3, DNM2, UBE2G1, RFC3, HNRNPR, DPP3, DDX23, CAPZA1, MRPS15, PSMD6, NDUFA6, LSM2, UFM1, PNP, SF3B2, EIPR1, ATP2A2, CMAS, ICAM1, CLTA, ATP5MG, SUCLG1, DDX39B, FDX1, CDC5L, LMNB1, MRPL15, AP3D1, RAB7A, BANF1, SORD, MAPRE1, H3-7, ADSL, SAE1, PRPF31, CCT3, TPI1, DDX24, RPL23A, XRCC5, RANGAP1, HLA-DRA, RAC2, SPCS3, MRPS34, NDUFV3, PCBP2, PCK2, NUMA1, CCAR2, PSMD13, RPL30, S100A6, IDH3A, FUBP3, SRP68, MRPL39, UFC1, PABPC1, PSAT1, UGP2, HNRNPC, PRPF4, REXO2, SMARCA4, GLO1, ADA, CMSS1, RPL36, TMEM258, EZR, ECHS1, GET3, SNX18, NIT2, ATP6V1A, GPS1, HP1BP3, PSMB10, EIF3F, MAGEB2, OGDH, DDX46, TAGLN2, ACTR3, AAMP, ELAC2, MANF, NAGK, ARCN1, UTP18, TPP1, HUWE1, NUCB1, IARS2, PHB1, UBE2V2, PHPT1, UCHL3, PHF5A, NUP133, CHERP, SRP9, GPI, TWF2, SUMO1, PEBP1, LYAR, DNASE2, TUBB4B, CAPN2, SFXN1, ATP2A3, AP3B1, GLRX, LTA4H, XPO5, PIM2, AIP, SF3B5, LDHB, HNRNPUL1, NUTF2, IDE, HSD17B12, MYBBP1A, GMPPA, PRDX2, H2BC15, ACAD9, NNT, SAMD9, PPP1R12A, SON, TIA1, WDR1, USO1, ACADSB, LGMN, SYNCRIP, ARHGDIB, ETF1, EIF3H, AHSA1, PRPF19, VCP, YWHAG, CBX5, PSMC3, ZMPSTE24, RPN1, PRKDC, CKAP4, PRPS2, TCEA1, PSMG1, UQCRH, BLMH, PSMD11, ACOT7, CAND1, MTAP, TPD52, TSLIG3B, IQGAP1, RPS23, TMED3, SACM1L, CARS1, TFRC, RPL3, HSP90AB1, THRAP3, EIF3I, NOP58, IL16, VARS1, PSMD12, MIF, SLTM, ATP5ME, SRPK1, CISD2, AHNAK, ERP29, SYMPK, RPS2, ATP13A1, MDH2, MCM7, RPA2, POGZ, ELOC, TIMCC, TIMM9, SRPRB, HNRNPM, ITGB1, CAMK2D, MAGT1, ATP5PD, HNRNPL, MLEC, PTPN1, LGALS1, MRPS7, FUS, TRA2B, KPNA2, HERPUD1, KIF5B, RPS9, PRKCSH, GTPBP4, CCDC47, NOC2L, C1QBP, NAP1L4, NUCLEOLIN, ANXA7, KPNA3, RRBP1, COTL1, HLA-B, ARHGAP4, TXNDC5, SNRNP200, HCLS1, SCARB2, LAMP1, DNAJB1, CYB5A, CLPTM1L, LUC7L2, IKZF3, ERGIC3, RCSD1, STRAP, ERGIC1, BLVRA, ZRANB2, RBM25, DSTN, PRCC, DDB1, SRSF9, SPCS2, GAR1, MYH9, CUL4B, SRPRA, UGGT1, UPF1, LBR, UFD1, NIBAN1, LPXN, GNAI3, NACA, VPS28, RPLP2, HNRNPA3, PITPNB, RTCB, HAGH, PRPS1, SMCHD1, RPS12, SRM, MCM5, SLC25A4, PFKM, PDS5B, RECQL, HSPA4, MCM4, PDHB, KIF2A, SEPTIN6, MFAP1, MRPS35, LSM4, LGALS3, ATP1B3, CNDP2, EIF4A3, IMPA1, SH3BGRL3, SNRPF, RAB5C, LZTFL1, NUDT21, RPL26, CSRP1, ARPC2, SMARCC2, NFS1, MTDH, G3BP1, SUPT5H, PSMA5, DARS2, DRG1, GATD3, TERF2, YARS1, PURB, SRRT, HSP90B1, PSMC4, ATXN2L, TMX2, SRP72, GART, ASNS, OCIAD1, UBA2, SMC2, HSP90AA1, CIRBP, PAFAH1B3, EIF1AX, TSFM, MTHFD2, SEPHS1, HNRNPH2, ANXA4, NDUFA8, ANXA5, NAXE, SQSTM1, CAST, EIF3B, CYB5R3, ELAVL1, RPS7, HADHA, PPP1CA, DNAJA2, YTHDC1, USP7, PSMB9, ZC3H18, XPNPEP1, OXCT1, MZB1, YWHAE, NFXL1, CYB5R1, CPSF3, PGD, IQGAP2, STT3B, SLC39A7, BSG, VPS35, DYNC1I2, TPP2, MRPL1, TFAM, CERS2, LAP3, EIF2B2, APEX1, DNPH1, RPL9, RANBP2, S100A10, CHMP2A, FXR1, SNF8, PPP6C, GTF3C4, RAD23B, UBE2M, PSMA3, GADD45GIP1, EIF2A, HDAC2, CAPN1, TCP1, GCN1, TMED10, ACAP1, TECR, NOLC1, RTN4, SNRNP70, YBX1, MTHFD1, OTUB1, BUB3, HSPA6, RBM12, COX6C, SRSF2, CD38, RBM17, RUVBL1, PAFAH1B2, MYO1G, CD48, CAPNS1, NIP7, THYN1, COPZ1, ACLY, COPB2, POLR2B, SNRPD2, UBE2J1, HSD17B4, SRSF10, RPL8, ACTR2, CORO1C, EFTUD2, NDUFAF4, SMARCE1, ANXA6, ATP5PF, SHMT1, GSR, SUMO2, RPS14, RRP12, HAT1, SLC25A3, NDUFA5, CPT2, DDX5, GANAB, ASS1, FKBP2, ACTL6A, RUVBL2, PSMA1, PTBP1, ALDH16A1, CLPP, SF1, TIMM13, RPL37A, BTF3, XRCC6, ARL6IP5, RO60, RPS29, ALDH9A1, HMGN2, SET, PABPC4, CLTB, TMSB4X, UBE2I, MRPL22, PA2G4, EIF5B, MRPS25, PSMA4, COX6B1, DDX17, GYG1, PPA1, CTR9, TUBA1B, AP1G1, MAT2B, PFN1, CSDE1, SERBP1, METAP1, CNPY2, GFM1, EIF4B, SRSF4, CLTC, PYCR1, LRRC59, TMED2, IDH3B, DCTN1, WDR43, SBDS, DIAPH1, BCKDHB, ILF2, PACSIN1, NDUFS6, PITRM1, NUP50, PUF60, SAP18, GNG7, PTRH2, MSI2, RPS13, BZW1, ITGA4, FARSA, DCTPP1, HNRNPDL, ABCF1, RPL7A, SNRPD3, RPL6, TIPRL, SUB1, RRP9, BID, COPS5, EIF2S1, PKM, TXNDC17, PUS1, ABCF3, SCP2, FDXR, PAK2, USP5, TUBB, ACTN4, LCP1, MACROH2A1, UBR4, IMMT, VDAC1, NDUFS2, NDUFB5, GMPPB, SNRNP40, CTSB, DDX39A, PSMB3, WBP11, SF3A2, FBL, GTF2F2, EIF2B5, SEPTIN7, CASP3, UAP1, MESD, CRIP1, NDUFS5, DUT, CDK5RAP3, NAP1L1, MKI67, PGAM5, SSRP1, PDE12, RPL35, MYO18A, RPS3A, RPS18, RPL12, PRPF40A, TCERG1, STT3A, FAM162A, MYDGF, GTF2I, EML4, ANP32B, NCBP1, LRRFIP1, CNN2, WAS, CALU, FLOT2, LIMD2, DARS1, UQCRC2, NUDT5, NHERF1, PAICS, SDC1, PRPF8, HNRNPD, SF3A1, U2AF2, ALDH1L2, ADH5, PPM1B, PSAP, PSMB5, ERAP1, ACSF2, BOLA2, SPTBN1, UBA1, DDRGK1, PES1, SMC4, TSTD1, CLIC4, HADHB, RPS11, AARS2, DYNC1H1, OLA1, GLRX3, BOP1, DPYSL2, PHGDH, CACYBP, FAF2, RPLP1, FLNB, PRKAR1A, EDF1, FEN1, KHDRBS1, ABHD10, SKIC8, PFDN5, FTSJ3, CTSC, FAM107B, RPL36AL, VAPA, EIF3A, SEH1L, CALR, FLAD1, PPP2R2A, RPL10A, GALK1, TSN, TLN1, VAV1, WARS1, EIF2S2, EIF3D, GBE1, ENO2, HEXB, NUP210, DNTTIP2, ADRM1, CCT4, PGK1, ARHGAP45, RRM2, SEC13, CD59, PSMA6, EEF2, ITPA, MCTS1, DHX30, RNH1, DPP7, RTF2, RPL38, HNRNPAB, CORO1A, THUMPD1, PCNA, ETFA, HSPA8, SNRPB2, GNAI2, PSMB1, BAX, CPSF6, NSF, CMPK1, CCDC86, ITGB7, ZNF326, TUBA4A, TARDBP, AARS1, SH3BP1, TBCA, SRSF1, PSMD3, ACO1, NDUFS1, TRAP1, SEC23B, EIF4A1, NIPSNAP1, EIF3J, DKC1, TRIM28, SUCLG2, UQCRB, PSPC1, EEF1B2, ACTG1, HEATR1, API5, AFG3L2, MEMO1, KPNA4, PSMB7, PRPF6, RAP1B, BRIX1, B4GALT3, IFI30, CHAMP1, TRNT1, DDX18, GDI2, RARS1, CYC1, CHCHD3, DTYMK, ALDOA, VBP1, LSP1, TRIM25, RPN2, GNAS, H1-10, GMPS, CDC37, AP2B1, HSPD1, DDOST, EIF4E, ZNF622, ACTR1A, ZPR1, IPO5, COX4I1, ECI2, RPL34, TOP1, CTSS, VDAC3, DNPEP, ACO2, PNN, LYPLA2, EIF2B3, CAP1, HYOU1, HDAC1, RAB8A, BCKDHA, PSMB4, BST2, PFDN6, H3C15, SLIRP, IMPDH2, CHTOP, SART3, NDUFS8, PPM1G, FMNL1, GLS, PLEC, VAMP8, GFUS, PSMB2, RPL24, NDUFA10, FAM120A, FLOT1, ADSS2, SH3GLB2, RACK1, PIN1, ADK, DNAJB11, SEC31A, PCNP, NOP2, UCHL1, SLC25A5, PSMA2, GIGYF2, UFL1, HSPH1, MCM6, OGT, ATP5F1A, FKBP5, RAN, TNFAIP3, P4HA1, ZNF207, DECR1, NDUFS4, ENO1, CS, H2AC6, TIMM10, PPIF, LMNB2, DCPS, YWHAB, ANXA11, CISD1, TACO1, SDHA, BCAP31, PSMC1, SUGT1, SND1, PFKL, RPL14, EWSR1, SNRPA1, IVD, CPSF1, SRSF6, CAPRIN1, ALYREF, RBBP4, GSPT1, FAM50A, TRMT6, ABCE1, ELOB, ADAR, CBFB, ATP6V1B2, NDUFA9, ARPC3, SKIC3, DNM1L, CPNE3, ATP6V1G1, RPL31, GSTO1, NOP16, SSB, RANBP3, KPNB1, SKP1, MT-CO2, RBM14, HBS1L, GSTK1, UQCRQ, PARP1, CIAPIN1, NARS1, RBM22, PTGES3, ATP5PB, LASP1, PRMT1, GDI1, PMPCA, SRSF3, EPB41, DBNL, GNB1, DLAT, ANP32E, VWA8, CEBPZ, GTSF1, TOMM70, DLST, RNPS1, LSM6, RPS20, COX17, NOC3L, SLC1A5, AIFM1, COX6A1, PDCD6IP, RNPEP, FKBP11, PDCD11, PDCD4, PRDX1, PGM1, NUP37, CD70, AKR1A1, CHID1, ARPC1B, UBA3, YWHAQ, ATP5F1B, HLA-DQB1, POR, SNU13, PSMD14, SEC24C, SCD5, PPID, TBL1XR1, TNPO1, RAP1GDS1, HDLBP, CBR1, TMSB10, MYO1D, PHF6, VPS26A, CSK, HSPA9, MTPN, PRKRA, EIF3M, HNRNPF, SEC24D, SF3B1, RBM39, PAFAH1B1, MVP, FARSB, RPL35A, EEF1G, UBQLN1, SAR1A, ATL3, DDX6, USP14, ETFB, VIM, TAPBP, RPL10, MCCC2, AGK, RPS10, TUBB4A, BMS1, LRRC47, TMOD3, PGAM1, PSPH, POLR2E, BCAT2, SRI, ERP44, G6PD, PTMA, GATAD2B, IFI16, PSMD4, IDI1, S100A4, RBM3, GPX4, SRP14, NDUFV1, AHCYL1, RPL19, NSDHL, MRPS18B, DCXR, NSFL1C, TSR1, ACAA2, TXNRD1, PDIA4, CCT2, CYCS, PFAS, PSMA7, USP15, ATOX1, EIF4H, PDIA6, S100A11, EED, PDIA5, VDAC2, MRPL14, PDHA1, LMAN2, DPM1, STK4, COPA, RAB2A, CNP, BLVRB, RPL18, GOT1, EBP, IDH3G, NAA10

Column: 41467_2020_15521_MOESM4_ESM.xlsx-1_20_SD_vs_WT_cytoplasm-Gene
Caption: phosphorylation and the IR signature are causally linked. To investigate this question, we considered SRSF**1**  Supplementary Data 1
Genes (698): HSP90AA1, TRA2A, DSP, SAFB, RPL29, UQCRC2, RPS24, NOL10, NKTR, RPL7A, PABPC1, PA2G4, AFG3L2, PPIG, LONP1, MAT2A, NPM1, PSMC1, NUCLEOLIN, STAT1, RPS29, SPTBN1, HSPA9, PDIA3, MRPS16, MTA2, CHTOP, CIRBP, SRSF10, ADRM1, PSMD4, NCBP2, HYOU1, PFN1, PYCR1, CORO1A, NDUFA2, MRPL14, QPRT, EIF3K, RCC2, IMPDH2, RPS8, H1-5, LRRC59, IPO5, RBM25, HSD17B10, TFRC, MRPS5, MARCKS, RACK1, CPSF7, SP1, HSPA8, DCD, COX5B, ESF1, RBM8A, JAK1, REPIN1, LGALS3, SYNCRIP, PABPN1, RPL10, MYL6, COX6C, GLRX, TOP1, ATP5PD, EIF3L, RPL6, GSTP1, PDIA5, XPO1, RAN, CAD, CCDC43, RPS4X, CLK4, TFAM, TMED10, IGF2R, AHNAK, RPL15, SRRM2, PPIB, PSMD3, HNRNPU, HSPA5, RPL32, KHSRP, ZNF787, YBX1, SNRPB2, U2SURP, MRPL45, PSMB1, SLC25A4, ATP5F1B, PARP1, HNRNPA3, ICAM1, COX7A2, GBE1, AIFM1, POLR2A, TRIR, RBM22, SF3B3, RPS16, NOP2, RARS1, CSE1L, ATP5MG, TRIM28, HLA-B, FEN1, SRSF1, DHX15, DDX41, COPA, TCP1, IFI16, SARNP, RPL21, RPL8, RBM3, HNRNPA0, DDX5, PHF5A, DDOST, SLC25A11, GTPBP4, EEF2, BCAP31, HMGB3, CCT3, NCOA5, SV2B, SFPQ, EIF3F, ZNF326, SSR4, MCM2, NDUFV2, SAFB2, DHX37, LYAR, TRMT10C, RPL37, RPS25, RUVBL1, HMGN2, NOLC1, TAF15, LMNA, STRBP, SRSF11, HSPD1, PSMC4, PRPF31, DYNC1H1, HLA-A, GTF2I, FBL, RANBP1, RPL23A, NDUFA9, DDX23, EPRS1, HMGB2, PSMD14, RPS17, CHD1, CWF19L2, ATP5PO, BRD9, GCDH, DTYMK, ACAT1, SERBP1, TMEM109, CANX, DKC1, PDAP1, TRIM25, RPS19, FRG1, SNRNP27, VDAC2, KHDRBS1, MRPL46, HNRNPD, PSMC6, ZNF24, CFL1, NDUFA7, SRRT, PCBP1, SNIP1, RPA1, RPL18, PRDX2, B2M, PTGES3, RPS5, DDX46, RUVBL2, ATP5PF, RPS12, SDC1, MSN, BANF1, EIF2S2, LMAN1, RSL1D1, RBM17, ATP5F1C, LTV1, PSMA7, C3, DDX17, MDH2, GNL3, DLAT, MCM7, RPL31, EIF3D, SNRPF, NDUFA5, SRSF3, CCAR1, CD59, SLC25A1, HADHA, MYO1G, H1-4, RPN2, RBM39, TMA7, FMNL1, TUBA4A, SCAF11, PSMA5, RPL14, ILF3, NDUFS2, PDIA4, PAK1IP1, SNRNP70, HSP90AB1, MCM4, RPL34, PBXIP1, CCT7, CCT4, HNRNPH1, ALYREF, GCN1, PNISR, TKT, RPL7, PFKM, MRPL15, RPLP2, TUBA1B, MFAP1, SEC62, EWSR1, CIRSR, RPL4, P4HA1, VCP, NARS1, UBAP2L, PSMC5, RPS15, RPL28, MDK, HNRNPAB, PSMA1, SNRNP200, ADAR, DARS1, RRP1B, PSIP1, MATR3, TXNDC5, TCEA1, GLO1, GAPDH, VDAC1, ERP29, SRP14, SF3B2, LRPPRC, PHB2, SREK1IP1, ATP2A2, SSB, CALR, SRSF2, SLC1A5, EIF3E, RPS2, SNRPD1, COX4I1, PRP4K, RP9, RPS28, YWHAZ, EIF4B, TUBB, MRPS15, ACIN1, TARS1, HSPB1, LARP1, PSMB10, RPL9, RAMAC, MRPS9, HCLS1, YTHDC1, CHERP, NDUFS6, FBLL1, EIF3I, RPL30, RPSA, LASP1, RPL35, SLIRP, H1-10, FIP1L1, RRS1, POLR2B, RPL5, DHX36, IRF4, TPI1, RPS11, XPOT, NOP10, HNRNPK, SNRPD3, HLA-DRB1, HDGF, CCDC59, SMNDC1, SF3B5, SF3B1, EIF3B, H3C15, ELAVL1, XRCC5, MCM5, HADHB, RNPS1, CCT2, RPS27L, HNRNPF, SUCLA2, IL16, USP36, MRPL16, RPS6, MYH9, RBM28, RPS27A, RBMX2, PRPF38B, ZC3H14, CCT8, TIMM44, RDH14, PRPF19, PUF60, RPL18A, HNRNPDL, EFTUD2, SSRP1, PCBP2, SAP18, DDB1, NUMA1, CBX5, TAF2, CHD2, SLC7A5, PTPN6, RPL36, HNRNPH2, RPL27, KRT2, NFXL1, HDGFL2, PPA1, RPN1, SART1, PRDX6, RPL37A, SNRPA1, S100A11, NDUFS3, RPL13, C19orf53, PSMD13, SFXN1, SNW1, COX5A, MAP4, TRA2B, MYBBP1A, PPHLN1, CCAR2, S100A4, BUD23, HNRNPM, PSMD6, LGALS1, PSMD11, COPG1, NNT, ERH, PPIL4, STT3A, PSMD1, ACP1, NOL7, KCTD5, FABP5, THRAP3, ANXA5, RPL3, HNRNPH3, CLNS1A, NAMPT, PINX1, TAP1, RALY, ARGLU1, PDIA6, TMPO, USP15, RAP1B, PURB, ATP5MK, PCNA, TXNDC12, PEBP1, CHCHD1, GANAB, ATP5PB, POLDIP3, FASN, MT-CO2, ALDOA, PSMC2, LCP1, SND1, MCM6, FUBP1, SAMHD1, ZGPAT, HNRNPL, EEF1D, RRP8, RPL35A, RBFA, PRPF40A, RPL27A, EIF4A3, DNAJC10, SF3A1, IARS1, MRPL34, MAPRE1, ATP5IF1, RPL23, ARL6IP4, SRSF4, RPL11, NCBP1, RBBP6, RPS7, SHMT2, TXNL1, UQCRH, ATP1A1, ACADM, DDX39A, CYC1, PRMT5, POLR1F, CCT5, IQGAP1, POLR2E, RRBP1, SLTM, YWHAE, RBIS, TRAP1, ILF2, EEF1G, TXN, PHF3, SUCLG1, ARCN1, EDF1, SLC25A12, PPIA, COXFA4, NONO, AIMP1, AARS1, SNRPD2, CCT6A, LSM14A, RAC2, ATP5ME, PSMD7, RANBP2, RTCB, DLD, PSMD10, RPS13, U2AF1, H2BC21, LSP1, ATP2A3, PRPF38A, SUB1, RPS15A, CEBPZ, HNRNPR, FAM32A, MBD2, PFKP, ZC3H18, MRPS27, CPT1A, WARS1, RPS14, SLC3A2, SPCS2, CNBP, MRPS12, CHAMP1, NDUFB10, SLC25A3, P4HB, EIF4A1, CLK3, RPS27, RBM14, PHGDH, PRDX1, NDUFS1, HNRNPC, TMA16, MYH10, RPS3, CCDC88C, RPS18, TRIM21, MRPS7, BUD31, SRSF9, HNRNPUL1, IQGAP2, H4C1, FUS, CCDC124, RPL36AL, MAP7D3, MCM3, SRSF6, ZDBF2, STK38L, SNU13, PABPC4, TES, SUGP2, CD48, CHMP2A, THOC2, TUFM, NUSAP1, RPS9, ANXA6, RPL10A, PHB1, RRP12, POLR2C, EIF3A, SRSF5, KIF11, SRSF7, HSP90B1, HMGN1, HNRNPA2B1, CPSF6, SRRM1, EIF2S1, NDUFB9, ACTN4, AGK, ENO1, RPS23, EIF3H, NOP56, PSME1, PNN, SON, CALU, PDCD5, KRT1, MRPL12, PSMA6, RPL38, WDR77, BCLAF1, RPL24, RPS20, SSBP1, MRPS18B, STK38, RBM15, YY1, PTBP1, LDHA, TBC1D10B, FLNA, LUC7L3, PSMA2, RPS3A, MAGT1, MRPS22, YLPM1, PPM1B, SUN2, NDUFV1, RBBP4, NOP58, IMMT, RPL19, RSRC2, PSMA3, GAR1, RBM10, TCOF1, HLA-DRA, PKM, MRPL43, SNRPE, MRPS21, RBM26, COPB2, LUC7L2, TOMM22, CTCF, HMGN4, SLC25A5, DDX21, MRPL36, DHX9, MRPS34, RBMX, PRPF8, ARHGEF2, ACTG1, VIM, TUBB4B, RBM27, TAGLN2, U2AF2, KPNB1, VAPA, RPL12, RPL22, PRKDC, PSMD2, ATP5F1A, HMGB1, CWC25, TAPBP, DSG1, PSMC3, XRCC6, SLC25A6, C1orf35, C19orf47, PGK1, FAU, YWHAQ, NIFK
